Paper: PMC12872009
Source: Rummagene, which extracts columns of genes from supplementary tables. Genes are given as human symbols even where the study used another organism, and not in the table's order.

Column: pone.0337794.s001.pdf-0-Subject
Genes (16): RPS18, RPS24, RPS23, RPS28, RPS27, FAU, HTR1E, RPS29, RPS5, RPS16, RPS13, RPS19, PSMD1, RPS21, RPS17, RPS20
